Paper: PMC6900042
Gene lists read by software from the paper's tables and supplementary files (Rummagene). Names were converted to human gene symbols, whatever the organism studied; row order is not kept.

Column: HON-37-531-s001.docx-1-Gene
Caption: July 2017 to July 2018 through an NGS platform with the 127‐gene panel (Tables **S1**)  Table S1: Patient informationTable S2: Genetic mutation list in 127‐gene panelTable S3: Somatic mutations in 25 patients with paired sequencing samplesFigure S1: Mutation heatmapS2: Comparison of somatic mutations from BM‐tDNA, PP‐ctDNA and PC‐tDNA  Click here for additional data file
Genes (125): BCORL1, APC, NRAS, ELANE, NOTCH2, SMC3, CBL, AKT3, ERCC1, SMC1A, RUNX1, CDA, HAX1, JAK1, DDX41, STAT5A, TCF3, FLT3, TPMT, CBLC, AMER1, CYP2C19, SETBP1, TERT, SRSF2, ATM, GFI1, NPM1, SETD2, EGFR, SMAD4, IKZF1, ID3, IDH2, KRAS, MPL, CYP3A4, KMT2C, MYD88, WT1, CUX1, NT5C2, CSF3R, ZRSR2, MLH1, HRAS, NOTCH1, JAK3, TENT5C, MEF2B, BLM, NTRK2, CRLF2, GNAS, PRPF8, PHF6, GATA2, CARD11, U2AF1, SRP72, IL7R, ABL1, SH2B3, PIGA, STAT5B, TRAF3, BCOR, ASXL1, MAP3K7, PDGFRA, ATRX, CSF1R, CREBBP, NTRK1, GSTM1, FAT1, DIS3, ERG, KIT, CBLB, CALR, BRAF, RB1, TET2, RAD21, DNMT3A, FBXW7, CEBPA, SF3B1, ABCC3, NF1, GATA1, CACNA1E, ETNK1, PTPN11, STAG2, ETV6, XRCC1, ABCB1, GSTP1, CD79B, EZH2, DNAH9, TP53, CTLA4, JAK2, BIRC3, PIK3CA, STAT3, CCND1, EP300, NF2, MAP2K4, SYK, MDM2, CDKN2A, DKC1, IDH1, AKT2, NQO1, PTEN, BCL2, GATA3, MTHFR, KDM6A
